Source: Rummagene, which extracts columns of genes from supplementary tables. Genes are given as human symbols even where the study used another organism, and not in the table's order.

Genes (1751): GLIPR1 IL6ST PEDS1 PDE10A ANKS3 ELOB PPOX SYNPO PPP3R2 SWI5 GRINA MUC19 SPATA18 KCTD13 PKN2 NFATC1 SDCCAG8 TDRD6 EPPIN ADAMTS1 TMEM184A GPR176 SYCE1 PPP3CA NUMB EML5 HMCES CUTC EPHA7 TSPAN17 ATL3 ANKRD54 LRRCC1 BRD8 LRRFIP1 GRAMD1C PJA2 CALD1 BCL2L11 PTPA S100A10 IER5 GPS1 PER1 PSMB2 TCEAL9 SELENOT SLC39A14 FGL2 NAV3 MSR1 PTPN4 UBE2L3 MMAA MDH1B CD63 ALG3 SOWAHC PNISR SELENOS TMEM242 PNMA1 PEA15 RAB11A VDAC2 MTMR11 PKDREJ ILF3 PHKG2 PMEPA1 TRPC1 NEK2 PALM2AKAP2 ANKMY2 AKAP17A SH3BP5 SPON1 RCOR3 NFIL3 CYP7B1 DTX3 WDR93 CLCF1 DNALI1 YBX1 NR1I4 LCA5L GEM METRNL SCLT1 USP25 MUSTN1 TEKT4 LETM2 MGLL FBXO3 SORBS3 BBS7 DYNC2I2 MAPK3 ACTN4 FOSL2 FAM221A POLR3GL PDHA2 CHRNE NKAPL CCDC97 NES TYW5 IFT74 ABCA5 CTSK PET100 AIMP1 CXCL16 ACTA2 P4HA3 RPL29 BOLA3 HMGN3 SPATA22 KLHL7 PCNP PEG3 MRPS18C PACSIN3 VSIG1 SNRPD1 FBXO27 JUND CCNO RBP1 UBXN6 TRAF1 OSR2 COPS5 ROBO2 FDX1 AVPR1A RIBC2 CSPG4 MCAT CEP63 UBN1 NR2C2 AGBL5 CCDC39 ENO1 TKTL2 CFAP52 RNF13 TKFC WWOX PCMT1 CHDH EIF2B2 VPS28 TESK1 MSH4 PTPN20 FAP TOMM70 SBDS FBXO8 ERO1B DNAJB13 EFCAB10 TRIQK PRRC2C CAST USP8 PDLIM4 SRGAP2 RTN4 LRRC41 ELL HSPA5 DOK5 UGT1A1 EFHD2 IGFBP6 CETN1 TPM2 TGFB3 ARX UBE2J1 BCL11A PACRG UBE2M ACSL6 PPIP5K2 RORB RABEPK FAM227B GTF2B RFESD SLC3A2 TRAM1 SREK1IP1 TMEM38B ODAD3 DMC1 IFT81 DPY19L4 DEGS1 MOK SPHK1 SRSF12 MBD1 STXBP5L PCSK5 COL4A3 SPAG6 RNF111 SEC31B NPRL3 STX17 GFPT2 MPZL2 GOPC GUCY1B1 IQCH SERINC2 LPAR1 COX15 ADAM32 NPY1R SNCB RSPH1 ELN NEK11 PBX3 A3GALT2 MANBAL ANGEL1 IQCB1 AK2 UBTD1 KLF6 YOD1 RIBC1 MTG2 UACA PKMYT1 ZC2HC1A SEC11A KATNB1 TMEM117 CAV2 HMG20B CDC42EP2 VDAC1 HSD11B1 ARL6IP1 IL10RB SPARCL1 GBA1 CXCL11 AGO4 DIABLO CXCL13 CERS3 KAT8 DNAI1 CD163 DNAL1 CHMP3 BCL2A1 TMX4 SERPINB6 GALK2 IL34 PTBP2 RARRES2 ATPSCKMT CXCL1 PIH1D1 IRAK3 VSTM4 CSF1 S100B MINDY3 WFDC1 JUN PDLIM3 IFT56 CLIC2 ZMYND15 ASB7 TMEM175 MSRB2 NTN4 ACOT7 INTS12 LMF2 HIF1A UGT1A8 GNAO1 CAPN2 RDH10 NHEJ1 IL17RE NR2F2 PRELP NUP35 SSU72 IRF7 TCTN1 STAG3 LANCL2 LMNTD2 GOLGA5 ACR LRRC8B EHBP1 CPM B4GALNT1 DNAI3 RGL3 CIAO2B SIAE HDGFL2 CRISP2 PPARGC1A TTBK1 SCRN1 COL3A1 STEAP4 SPRTN NDRG1 ARID4A IFT80 RIN2 SFXN3 RPL23 ECHDC1 UGDH PCCA HJV SHCBP1L TSNAXIP1 ICA1L ADAMTS12 GM2A IRGM SERINC3 LEMD2 PTTG1 CD44 DCTN3 ZSWIM8 CCDC34 H1-6 TSGA10 DRC3 AK3 WDFY2 SGMS1 ALDH1A1 DHRS11 CMTR1 VWA1 SAMD11 IFFO1 LDLRAD4 GNAS PTPRM DDX3X BTBD16 NUDT2 GSTM1 CCT6B PROK2 GPC1 CXCL6 MT1A SELENOP RBL2 FSTL3 ADORA1 LY96 COL16A1 EID3 SOD3 DDIT3 SERPINB9 TMEM129 FAM151B PRPF38B SH2D4A SYCP3 ASNS PDGFRB MANF TMEM200A ZDHHC4 STK39 ENTPD2 SRI TCHP CCDC80 GLUL IL17RB CENPK QKI NUP50 NLGN3 CFAP126 CYB561A3 MORN2 MSH5 TRIM14 TWSG1 UBQLN1 CDCA8 USP16 DHRS7B TBP HSPB9 GRAMD2B FLACC1 FABP9 B3GAT3 ASRGL1 PSMC2 PKD1 ESPN TPCN1 FZD1 DNAAF2 C2 DCTN2 CD200 CREB3L2 CCDC175 COPS4 ANKRD40 RAB8B DKKL1 ADAM2 ATOSA NFKBIB LENG8 CMTM3 FBXW5 DCN PTTG1IP AKT2 EBF1 PHF2 SOCS2 TTC8 NARF DAP LMCD1 PRRG4 SPATA6 SLC31A1 H2AC21 NFRKB ABHD8 DAW1 SPATA33 IFT22 MYL1 RNF114 PRKCB HACL1 DAD1 TMEM134 SPATS1 PSMC3IP ACRBP HMGCS2 CREB5 SYCP2 CLIC4 SCNM1 CD276 INCA1 LEKR1 SPATA1 ATP5PD RASSF1 LGALS1 TMEM119 SH2B2 LTBP2 PFN4 IFT20 ACYP1 CCDC24 ATRAID GMPR2 ATG9A IL18BP E2F4 UGT1A3 ODAD4 SIRAL2 TMEM107 PLA2G5 PGAM1 TGFBR3 TADA3 BRDT DNAAF1 GLMP TADA2B DAB2 STAR MANEA RABL2A MEIOB CRISPLD2 PELO ELF1 SMAD5 ZFP91 LHX9 DDRGK1 ERICH1 ARL6IP6 DNAJB6 ELMOD2 VCAM1 DSEL GBP4 LRRC9 PER3 TSPAN7 DRC7 TMCO6 FGR DNAJC22 MDC1 CPNE8 GABARAP CD82 SLC11A2 ARL2BP STX11 GADD45A RSRC1 USP46 SLC7A6 FAM228A CBY1 CLGN PLA2G4A ODF2 HNRNPH1 DIP2C PRELID2 ASB4 PF4 WLS PDHB TAX1BP3 PPP1R36 UBXN10 PARM1 DYNLT2 DHX58 HSPA4L EIF4E3 ADAM9 IFIT3 ATP6V1G1 MRPL10 IRF3 MAU2 LARP1B BPI LRRC56 PSIP1 GRK4 CAGE1 OSMR DCX DPEP3 RSPH10B GADD45G NUAK2 GADD45B CD14 LAMA4 MAGI2 CD59 GANC ACVRL1 LDHB KCNE1 TUBB3 AGO2 CCDC42 DIO3 BLVRB RCOR1 CYP27A1 GJA1 CD96 DCPH1 PDLIM1 PLA1A SMPDL3A TTC12 SLC25A5 TMSB10 GGA1 LRRC32 COX6B2 BAK1 HK1 DDR2 LACTB CALM3 TFPI GRAMD1B GFPT1 PRTFDC1 CGRRF1 DDX17 PKIB PLSCR4 PGK1 LSP1 MTFR1 IGFBP7 TMED4 CLIC1 CATSPERD DYNC2I1 SLC8A1 SMPD1 DNAJC24 CFAP36 PAK3 TAF1B AP1S2 TCP11 BBS4 ST3GAL2 SFXN1 ENO4 PDZD8 XPO6 MAPKBP1 ZDHHC2 AKAP12 JRKL OARD1 PIGBOS1 PGK2 MMP13 ANGPTL4 THAP4 BLTP3B STOM MAF1 ABTB2 ATXN7L3B KCTD3 SEMA5B MMP10 NME7 STAG2 VAMP4 LIMS1 CCDC146 LPXN IL18 PLIN2 TNFAIP2 COMMD9 MTCH2 SRRD MIB2 TGFB1I1 SLC9C1 WNK3 APBB3 RPGRIP1L DGAT1 AXL GREM2 MMP19 NAP1L5 SLC13A5 TBC1D19 GOLGA1 TRIM8 MAGED2 ASB3 MPC2 RAD18 PAM16 KDM4D FGF1 IGF1 ZC3H14 COMMD4 ATXN2L FMO5 RB1CC1 SAT2 RASD1 CPD PDK2 TDRD1 DNAJC25 ANXA6 TOM1 PDE5A ARL4C GPR19 PDE4D RNF32 EGFR SLC7A11 C1QTNF7 SH3GL3 RIC3 LUC7L2 ADAD1 STK36 ORAI2 KLHL10 LTBR NSUN7 CNNM4 SYNGR4 FYB1 INPP5K MVP DPAGT1 ETFA YBX2 SEC61A2 PLAT ISLR GBF1 PTPRN WSB2 TSC22D1 TUBA1A ARMC8 FRS3 SLC41A3 PMP22 BTF3 UBL7 LYPD4 CLU DNAJB14 DEDD KCTD7 SLC25A10 WIPF3 TSACC LITAF PRR13 NIBAN1 ALDOA NCBP1 PHOSPHO2 PNP LILRB4 FMR1 MYADM TXNDC15 B4GALT7 C1QTNF1 DCAF8 FAM216A SRP14 CCN4 VMP1 SYCP1 PSMA2 TPRN NAXE KDELR2 FBXL13 CALM1 TXN GPM6B AKR1E2 PGP ERCC1 ZNF496 NEK4 AKAP8L DYNC2H1 PI15 INHA WIPI1 UBXN8 IER2 TSPAN11 TM2D2 IL6 EDNRB MAP1B GNRH1 INSL6 AAMDC NDUFA12 CCDC87 EBAG9 NME8 ZBTB3 HAS2 TAAR1 AKIP1 IFT43 TTC29 ZBTB20 SLC2A1 LRRC46 CALCB ZFYVE16 RESP18 SLC39A10 TAB2 MGAT4D ART3 TESMIN SAMD15 FAM227A HORMAD1 CPTP RAB32 PLPP3 NT5C1A PTGES PDE4DIP POLE3 CEBPB BCAR3 FAM107B SIRT5 TAF9 DNAAF6 ZFAND4 HIPK3 CD164 ITGB8 ACP2 SHBG CEP70 LZTFL1 AK8 CAV1 ST3GAL4 CXCL17 CDC42 WDR62 NPHP1 RHOB GFUS FURIN P3H3 TIMP3 TMEM127 SPA17 EEF1G RAB31 TFPI2 ILF2 LCTL AGPAT4 MYH10 ISG20 SRSF5 NFKBIZ PLA2G2A CAPNS1 AKAP3 NRDC CACNB2 CSNK2B PSMF1 UBE2D4 MAP3K6 PMPCB RPS25 TMEM176A BRD9 SNX1 SLC17A9 ATL1 IFITM3 OCRL RNH1 RBMX TTLL9 TTYH1 SEMA4B PRKCE ATP2B4 ZSWIM2 WDR48 CYP2U1 TCEA2 QTRT2 SOAT1 SAMD4B MED26 SNAPC2 PSMD7 GTF2H2 MRS2 MT2A BIRC3 CCHCR1 SLC35B2 HSPB7 POMT2 METTL25B GAB2 SEMA3C PEBP1 ENPP1 TCERG1 ATP6V1D ZNF414 CEBPD CLTB CBFA2T2 CLDN23 TGM2 TMBIM1 UPF3A PRKAA1 SLPI VEGFA RGS2 PSAP TEKT3 RGS1 TOP2B NEDD8 FBXW9 SSX2IP GSTM5 YIPF5 PRCP CNTLN FBXO6 SLC25A39 C1QTNF6 WNT4 HOXD10 SGF29 TMEM120A KLC4 DRC4 TMEM178A ATP6V0E1 ZBTB32 SLU7 TNFRSF1A RPS24 TGM1 MGST1 HYAL1 TMEM37 GMCL1 WAC STYXL1 YIF1A BLOC1S1 DVL1 RSAD2 SPDYA MAOA HAUS7 NTPCR MAF TRAFD1 HADHB PHYH MARCKS ROGDI THBD LSM6 ARL13B HERPUD1 SMARCA1 LZIC LRRC63 SETD7 RAB20 NIT1 SPO11 LPAR6 CSRNP1 TMEM214 CAPN11 IL1R1 GSDMD BAD SSNA1 MAN1A2 RASSF4 FUCA2 NEU1 SLC30A4 SEC16A MX1 DRC2 G3BP1 F8 HFM1 PLA2G7 MRPL15 LGALS9 KPNA4 PTN TMEM115 SMIM1 CDCA5 NDUFC2 DRAM2 TANK SP140 TUFT1 NKIRAS2 DDX25 FCER1G UGT1A9 LRRK1 ZDHHC1 FBXO15 EGR2 GATA4 ELMOD3 XPNPEP1 MMP2 SPMAP2L CRCP BCL6 IFIT2 KCNJ8 PHC2 KLHDC1 PLA2G2C SPEF2 PTGS2 JMJD8 NFIA PTPMT1 MME SLC19A2 PCM1 NECTIN2 MAP1LC3B DES H3-3B SLC16A6 LYAR BCAR1 SPAG1 STK31 TRMT2A FGFR1OP2 CFLAR PRSS35 STAT1 TARS2 BBS2 VCL NFYC FAM193B CARD6 CDKN2B PDLIM2 LRRC51 RUNX1 ZCCHC2 MAPK15 COX4I2 POM121L2 APP KY GPR160 HSD17B11 TBCA H2BC17 SLC25A4 PLAAT1 KIF9 SPG7 PSMA8 PCSK4 CHMP1B DEUP1 AUP1 AR MTMR6 SAT1 ATF3 MIF4GD TMEM209 MSL3 ATP6V0C GTF2H5 ERLIN2 SH3BGRL FCGRT ZMYND11 VCAN PLAUR EIF2S2 CDKN2C INKA1 TMEM80 PIGP VGF FBXO30 TGFA CCDC92 ACSS2 SPATA2L NUCB2 DNAI7 STK25 MPEG1 IK MXRA8 DNAJC27 SPATA7 CCDC17 ALDH1A2 OASL RANGRF TNFRSF12A FOS TMEM47 BICC1 ECH1 DYNLT2B BCL2L12 DMRTA1 PAPPA LDAF1 LZTS3 HIGD1A SHARPIN ERRFI1 CASP4 TSKU ADAMTS9 COQ8B WDR31 ARSA HBEGF THEM4 STARD6 SSR1 SNX7 RBM3 NINJ2 RCBTB2 CNDP2 SUPT6H SYT1 AARD AMZ2 NXT1 OLFML3 PDE4C AAMP PSEN1 PBX4 ARG1 GPALPP1 CITED1 CD99 LAMP2 NARS1 NLK SMC1B GATC HGS SAMD10 ZFP57 ENTPD1 TRAF2 KIF3B CXCL14 FMC1 PTGIS RPS7 ARFGAP3 ARMC9 IFT70A RENBP DAXX P2RY2 DNPEP PARP3 SPMAP2 ACADSB FAM3D ATF2 TSPYL4 CCNE2 SIAH1 OAZ1 IQGAP1 FUCA1 FNBP4 TSC22D2 NRBP2 RIIAD1 MRAS NME6 EDN1 SLC25A20 SRPX2 GSTM2 ATF4 SERINC5 SLC47A2 NBL1 GPX7 EIF4G2 RHBDD3 PDE7B LRP2BP PDE8A PEX3 ASB1 TSPAN18 PAQR8 GYG1 CRAT DNAJC3 PSMD8 USP20 DRC8 LAPTM4A TINAGL1 PSCA TIPRL FANK1 KCTD19 CCL7 PCOLCE SRSF11 CREB3 PTPN21 MYH11 ARPC4 PPME1 BTBD1 SBSN KITLG CD93 TRPS1 DNAJC15 MLLT10 GMPS GTPBP1 LRRIQ3 TMF1 COX8C ZMYND10 RASL11B DNAJB2 CD7 MDFIC MICAL2 LRRC36 TYSND1 CXCL9 GPS2 MGP RDH8 IGFBP5 DPH6 MRPL52 SPOP TATDN3 TMEM263 XDH NXPH3 UGT1A6 PSMD1 ZMYM3 FIGNL1 UPF3B FKBP10 SORD SNRNP35 LIAS CNN1 ABCB6 DNAAF19 SPP1 HOXD9 IFT46 LRRC71 NFKB1 NDUFV2 ALAS2 COL15A1 LRRC34 GAMT CCNC TXNDC12 UCKL1 MAPKAPK3 MAP3K10 SAMD4A TMED5 TNS1 SLC25A17 YJU2B EIF4A2 BGN SEC23A SPATA4 TCEANC2 IFT57 VCF1 MBNL2 DNAH1 ANKEF1 ZC3H6 RGCC HIPK2 FAM185A TREX1 EAF2 EXOC8 CRTC2 UBE2D3 SMOC2 CDC42EP5 FHL2 SYT10 IFT172 KIF27 CBR1 UGT1A5 PTPDC1 RARS2 SLC39A1 HTRA3 ERLEC1 DRC5 ACE DNAJC4 PGAM2 CCDC172 RND1 SLC38A5 ROPN1L TEKT2 FAM20C TRMT10A TSPO ARRDC3 UIMC1 CDH8 CTSL GLYCTK NDUFV3 HBA1 SPTLC2 GALNT3 LRRC2 PHC3 NABP1 LOXL2 CXCL10 POLL S1PR3 FAM170A CLK1 CPT2 DGCR6 GSTT1 RNF19B LDHC LDHAL6B GSK3A CLN3 IL33R GK2 DIS3L AGPAT2 STX12 BSPRY CCL2 FGF7 DHX30 STX8 ZMAT2 TOX TCN2 GPRC5A ANKRD10 UAP1 PIGT CP MYBL1 DPP7 FKBP7 ACTR10 PLEKHA5 GSTA4 ARID5B THUMPD3 LHFPL6 STC1 COX20 CYBA PTX3 MGST2 P4HA1 CRYAB ALAS1 PPP1R42 MVB12A MTCH1 SYCE2 SOD2 SLC35A2 ACKR5 TAGLN NUDT18 TAF1D TMEM232 CD68 ANXA2 CAVIN3 ACSBG1 PLET1 TMEM231 NUDT4 CCDC7 DNAJB11 TMEM45A MAP1LC3A RNASEK OTOG ANKRD37 SNAI1 SYPL1 COL4A4 TEX36 TCEAL8 ARHGEF40 GPR83 H6PD PPP1R11 H2BC1 ZNF461 PUDP DRC1 SPESP1 EAPP KCNG4 TMEM208 ACAA2 DPP8 PRAF2 UFL1 MUC1 SLAIN2 MYOF PIGV ARMC3 MAK DNAL4 CDH11 FOXS1 TUBB6 PRRX1 SPRYD7 RNASEH2A AKR1A1 CAMSAP1 DPCD CLEC7A OAZ2 ITGA5 LY6E MYL6B FKBPL SLC44A2 CEP85L ACTR1A MYL6 COX6C ACOT2 CNTROB KHDRBS3 TGFB2 CHRAC1 RNLS RSPH9 CATSPERT MASP1 ZPBP CREM AFG1L S1PR1 FAM50B DYNLRB1 TMEM179B CDK5RAP3 SNX14 MYC SLC25A24 COX6A2 NPDC1 CTSB FAM229B GSTA1 MAPKAPK2 WDR19 EGFLAM SULF1 CYGB ARMCX3 DAPK1 XBP1 PYCR2 PPP1R12B AFF4 GTF2A1L INO80C FOXP4 PTAR1 USE1 LRRC27 SLFN12 SMPX PKP2 DPEP1 CCN1 PABPC1 CENPQ CXCL3 NPM2 CKLF ENKUR TTC21B MFAP3L ALKBH3 MRPL58 GPC2 CPT1A NFATC4 GSAP BSCL2 BNIP1 LYRM7 POLE4 USP13 SCLY COPS9 PPARG NXN GPR137 AGR2 MAP3K14 STAT6 COMMD3 GGN CDKL2 ZNHIT2 MYT1L SIRT2 EPHA10 POMT1 ST7 DUSP2 GSTT2 BBS1 CCAR1 IFI27 RSU1 MEIG1 PSENEN CTBP1 RNF181 AQP11 TACC1 ANKRD42 TTLL13 CAPS2 EFHC1 UBXN11 WDPCP AADAT UBR1 BAG3 VPS25 SMYD4 TRIM47 YWHAH ZBTB7B ERGIC3 ACTL7B SDR39U1 G6PD SYDE1 WASHC3 GATM NOL3 SMG9 CNTD1 HOOK2 MTMR9 WT1 TXNDC5 CERK RBM33 MOB1A UQCRFS1 FXYD1 SPATA24 PFKL FYCO1 POLD4 PPM1K GSTO2 LOX EDNRA DYNLT1 DAAM1 SOX6 JAM2 KDM4B PIGK FAM186B ATG7 NUP210L GLRX WDR83 DNAJC19 CCDC181 LY9 PEX16 TF CSRP1 HSPA2 NECTIN3 TBC1D5 CYP1B1 IFT88 HBA2 MRPS16 RNF123 CCP110 ANO6 ZMYND12 RAB11FIP2 ODF4 MORN4 IARS1 HSPB6 HAGH DNAJC5G ARL6IP5 TEX101 PDZD9 RING1 CCDC148 HSD3B7 TMEM202 KAZALD1 COL7A1 BAIAP2 CEP131 OS9 GDA PHYHD1 MORN5 EZR SUGP2 GGACT CARHSP1 CYB5R2 RHOC PTPRU SDC3 MEX3B FBXO32 SLC6A4 TST TOX4 PDHA1 CAPN1 DCAF6 DUSP15 FBXO43 IDUA EFHB CCDC116 BCAT1 TES GPCPD1 DNAI2 TNC TMEM176B CDKL3 LSR ZC2HC1C OSCP1 GLB1L TTC23 MYBPHL TMSB4X CCDC152 TMEM18 YBX3 TPM4 INTS13 ZBED3 SPAG16 GGCT STPG2 IDH3G RHPN1 MX2 FXYD5 ZEB2 SSMEM1 MBNL1 DHRS1 TANC2 EMILIN1 SMC1A SAXO4 MED24 HDGFL1 CIRBP IDH2 PLEKHA4 SIL1 GRB10 GPD1 SARAF
Column: mmc4.xlsx-Rat_Markers-RAT_SPC
Caption: Table S3. Rat, Mouse, Human Spermatogonial Conserved Enriched, Related to Figure 4 and Table 1

Genes (341): CEP104 LGALS3BP YPEL4 LRRC8C ABHD4 LRRC8D RPS15 DRAP1 PKIG GNAI2 B3GALNT1 RHOJ CHCHD6 AFF1 LIMD2 EMP3 ETV3L ARF6 AKR7A3 TAL1 PDE4B BCL2L1 PIH1D2 CX3CL1 JPH2 C1R EGR1 SPRY4 DYNC2LI1 PFDN1 S100A11 NDUFB10 IFITM1 LYRM1 RCN3 EGR3 RPL11 SLC29A1 NCKAP1 RADIL CLDN11 CYB5A MAN2A2 ACBD6 RPL17 ARHGDIA PHLDA1 NUP62 UBE2T NDUFB11 SERPINE1 RNF166 ISG15 STRADA CD302 BAG2 CDC42EP4 ILKAP EXOSC5 VPS54 PPIB OPTN ATOH8 KANK2 EMD IFI44 BEX3 DPYSL2 PFKP RPL39L TBL1XR1 GABARAPL1 PHYHIPL PCBP3 ELK3 PLAAT5 HM13 COX7A2L PPM1G MYL9 TUBB MFGE8 HS6ST1 MMP3 ZFP36L1 ATP5IF1 UCP2 BCKDHA ATP5MC3 FBXW4 HSPA1A CBR3 MYL12A WWTR1 RAD9B ID3 HMGB2 ALPL CARMIL1 RFX2 LIX1L CLCC1 CAVIN1 SDF2L1 SDCBP FOSB DUSP1 SELENOM COL6A2 PDGFRA SMPD2 ORAI1 GPX1 APOE SLC30A3 NDUFAF3 TLR3 NENF RPL15 CTBP2 B3GNT2 CFAP45 LIPA DYRK1B SPCS1 JUNB ZFP36 LCN2 TFE3 SLC25A28 BTD CHD1 PRICKLE1 FLNA RCAN1 TAGLN2 ARL3 SERPING1 TRIB1 NABP2 DAZAP1 SDF2 HIRIP3 CCDC28A SMTN HSPB1 LEF1 GNL3L FSTL1 CCK MMP9 TP53 MGAT1 SKAP1 ANXA5 STAT3 BASP1 DLST PLAAT3 UBASH3B H4C14 DMRTC2 IL11 NHERF1 VASN ADGRF5 SPOCK2 ADM IL3RA LIF ATP1B1 GNG2 ADO GTSF1 NSG1 B2M PENK SCD5 CXCR4 NFKBIA AHI1 ENG TGIF1 PRDX6 DDR1 COL18A1 F3 PBX1 SMIM14 SPAG8 ST6GAL1 RPL10A MXI1 ID1 IFITM2 ABHD6 CLMP SPARC PIWIL1 KLF2 NR4A2 RABAC1 NMI UBXN1 S1PR2 NCAM1 ARHGAP1 IFNAR1 SCARB2 SGK1 LAMC1 SERPINB2 FXR2 ID4 MORN1 LDHA DAG1 EMC10 ADAM19 LASP1 HSD17B8 COL4A1 HMOX1 PVR ETS2 GSTP1 ID2 CHAC1 MAP3K3 ZYX FGD4 REEP2 EPAS1 NR4A1 MSN SLC44A1 ADCY7 VIPAS39 G6PC3 RAB13 GPNMB MNS1 RPL23A NQO1 FHOD3 ING2 CCDC60 ENPP3 HS3ST1 CALML3 RIGI IFT122 HDHD2 TDRP MMP14 FZD2 NPEPL1 MAGOHB SLC1A5 DUSP5 EMP1 SRF CCDC124 EHD2 TKT ASS1 RPL10 RBPMS CARM1 PRMT7 DCUN1D1 DLL3 SERPINH1 CTSH ENKD1 RTP4 ELOF1 GRN OAF FBXO36 MICU1 EFNB1 GBP2 DCDC2 SLC66A2 AQP9 BHLHE40 POLR1D GLB1L3 TIMP1 NFKB2 ADGRG1 DHH RPL35 PTMS UPP1 BCL7B LGALS3 ELOA PIWIL2 SOX9 LMNA PDE11A GNG8 CITED2 HOPX AK6 IER3 RNF19A CALM2 FNDC3B USP2 ITGA8 MKRN1 PROSER1 PXDN CKB ANXA3 TMBIM6 ECM1 ISYNA1 PDZRN3 CDK17 RASSF8 TNIK TUBA1B TEKT1 DDX19B CCDC40 RNF167 ARHGEF3 FAM178B KANK1 ATP6V1F FBP1 IRS2 DNM3 SP110 SFMBT1 RETREG2 NUDT9
Column: mmc4.xlsx-Rat_Markers-RAT_USG_SPC
Caption: Table S3. Rat, Mouse, Human Spermatogonial Conserved Enriched, Related to Figure 4 and Table 1

Genes (1210): MIF PALD1 HMGB2 NPC2 MEA1 NKX3-1 TLCD1 DUS2 EMP3 NACC2 OBI1 ELOA BHLHE40 MIDN FSCN1 MED14 CENPM CLCNKB FLNC BIN2 SPN TCF15 RFX1 CTSH RPL39L PXK PTMS GFRA2 KLK13 C1R TMC8 CCDC124 PADI3 BNC2 ANXA5 RHOJ LIPG MEST NOC4L EFNB3 LINGO3 NT5C SLC38A4 CCM2 LZTS2 PPIL1 PRDX6 STBD1 SOX12 FAM163A CHAC1 KCNG2 CELA1 NDUFA7 IL17RD ARF3 ADO PIH1D2 TFE3 ATP5IF1 STIMATE B4GALT2 PRKCQ TPM3 FSD1 MAP3K8 CLCC1 GPRC5C NAAA MMP9 FZD10 TMEM164 HS3ST3B1 CEP104 CLDN17 DLG3 AK6 CASP2 GNAQ RCN3 PIP4K2A CNTFR BICDL2 CHAF1B FOXA3 RPS3 LYRM1 RASGRF1 CELA2A PIM2 KCNH2 CDK2AP2 WAS RGS5 ANXA11 KLHL5 ETV5 CLIP4 IRX1 CORO1C GNGT2 ETFBKMT UNC13D GAP43 NELL2 TRABD RNF167 CSF3R RPL27 IRX2 TUBA1B PCBP4 DBN1 FDPS TBL1XR1 TOX2 DGKA LEF1 PCDHGA7 ARHGAP1 RPL31 PRMT7 ALPL RTP4 UNG NUDT6 SHMT1 ISYNA1 KCNC2 LHPP CAMSAP3 TREML1 GPSM3 S100A11 CITED2 SERPINE1 PMAIP1 HOXD3 HSCB ZFP36L2 SATB1 NAB1 DYRK3 EPHB1 ACP6 H4C14 ARHGAP45 TRIM46 ACBD6 NPTX1 SMCO4 SMPDL3B SKAP1 SRPK2 PLXDC1 TRMT1 ADGRF5 HDHD2 TIAM1 SERPINH1 ZNF219 SNRPF SCARB1 TAT FJX1 ENC1 RIN3 CRABP1 OTX1 OAF ECM1 ETV4 ADGRE5 AKR7A3 TEKT1 NONO CSK GNL3L PDZRN3 GSN GABARAPL1 RNF7 HSD17B8 PGLS CASQ1 LHFPL2 BLVRA PCP4L1 GPX4 GOT2 UMPS ARF6 JUNB CALML3 MRRF DDX19B YPEL4 PIGX MACROH2A2 GFRA1 RPL17 CAPN8 CBLN1 JPH3 SNAP91 ERG BTD PIWIL1 B4GALT4 SMTN GBP2 DUSP4 RUVBL1 SP110 FKBP11 BCL7B MCM7 LY6H ANPEP FSCN3 FNDC3B DPYSL5 NDUFB11 TUBB MATN4 GTPBP2 RPL11 COLQ G6PC3 ACTRT3 NDUFB10 FBLIM1 ARHGAP8 CLDN11 TPBG SLC38A3 TMEM132A PFKP IGSF8 GIP NDRG2 PYCR3 TGIF2 RAB25 RBPJL CLDN4 MECP2 PIANP REEP1 EMD CAMTA1 SERPING1 PERP SREBF2 ARHGEF1 TBC1D8 RASL11A CRKL FZD2 PCDHGA5 SYK BCL6B GPX2 GTF2A1 HOPX GYPC SOX9 HR CBX7 PBX1 CDC50A LIMD2 FGFR3 POLR1D RNF126 ZBTB45 CASTOR1 SPRY4 IFRD2 CDCA4 APOD EIF2AK3 DGKZ THBS4 TAL1 DTX3L GGT7 TRAF4 PTPRG TNFRSF9 DRAP1 PCCB AQP9 COPRS AGAP2 SHISA5 ELL3 DCTN6 ID4 SOX8 TNFRSF25 SH2D3C LYPD1 LAMC1 TMEM54 DAG1 PFN1 PDE4B SDF2 FOXO4 TSPAN5 LRRC8C KDR ITPR1 IFITM1 PYGL EPAS1 MGAT3 NUDT9 TRIB1 E2F1 GNG8 ZBTB7C DCDC2 NSG2 CDKN2A ADAM19 ALDOC MYCN SCD5 CYTH4 SLC9A5 MMP17 ACTB INPP5E BHLHE23 PPIB SRF IGF2BP2 CFAP45 ENHO CHGA CHD1 TMEM150A MFGE8 PPM1G DKC1 FREM2 NNAT KLHDC10 CDCA7L CR1L MYL9 IER3 RPL18 GSTP1 B3GNT2 PLAAT3 ID3 ADRA2A TCF3 FBXO41 H2AC15 HAX1 CLASRP PLA2G12A CALM2 GREM1 PCDHGA10 KANK3 C3 PPAN TAFA5 EIF3H ZYX WDR13 WWTR1 GPX1 MAPK12 MFSD6 CCND3 KIRREL3 KLHL29 FXYD6 MYL12B COX5A IFI44 AK1 SERPINB2 PDCD1LG2 ASB13 SH3PXD2A TRIL SLC44A1 EMC10 SP9 COX7B RHOG SERF2 HSF2BP ZCCHC12 CSNK1E RASGRP2 CTIF PDGFB KLK8 F2 BMAL1 FLOT2 PCDHGA9 IGSF21 LYRM9 PECAM1 DLX3 ADM RNF125 JPH2 FBXO21 ABHD4 UROD RPL28 NDUFA11 PLEKHH3 B2M LAT PCSK9 TMED9 PLXND1 LGALS3BP NEBL MED25 UBE2T RPL10 MPPED1 IRS2 STARD13 UBXN1 ACTG2 ITGA6 APOE DMRTC2 ILKAP CDH3 COX5B F2RL1 DLX1 NR4A1 SIAH2 HIP1 RFX2 UQCRQ FLOT1 NOS3 LXN SIX4 ADCY1 ZNRD2 IFT122 RAB3A OGDHL PRICKLE1 FLNA PHF19 MICU1 USP2 BAG2 CCDC120 SNX33 RCSD1 SMIM22 USP4 GALNT7 CNNM1 TP53 PPEF2 SLC75A1 BCAS2 EIF3F NABP2 REXO2 NMI NPC1L1 TAPBP AFF3 ATP7B FHOD3 HYAL3 BATF3 SGK1 ADGRG1 LHX8 RNF166 FOXK1 SDF2L1 SNRPC FBXO36 SLC38A1 STK26 LGALS3 KCNB1 AMPD2 MAML3 RAPGEF3 LIX1L LASP1 TKT DUSP5 MNS1 KCNH3 MGAT4A METTL25 PDXP PRMT2 ARHGEF3 NR1D1 HBP1 SLC66A2 TRIM44 PACSIN1 LEPROTL1 TJP2 MORN1 UHRF1 KRT27 ZSWIM4 PRKAR1A ANXA3 ID2 MYL12A DBNDD2 RAD9B RADIL ARHGAP31 SNRPB RPLP0 TXNRD1 S1PR2 VGLL4 AFF1 SPARC KPTN ING2 RPS11 FAM3C ENKD1 GRM4 LYPLA2 ENG BDKRB2 GPNMB UBASH3B TACC2 TANC1 AP3M2 APOBEC3B AIMP2 PCDHGA1 SALL1 PDE11A TGFBR2 CTBP2 TMEM158 HPCA SLC67A2 H2AZ2 FBP1 KLF2 LPCAT4 UPK1B PIK3CD ITGB5 AGAP3 LRRC8D SLC43A2 CHST12 NUDC FCHSD1 GAS6 NAB2 CST3 RACK1 KIFC3 POU5F1 DPYSL2 PFKM COPS7A POLR1C ACTN2 MKRN1 NQO1 UPP1 MRPL27 HOXC8 TECR ADAMTS10 DPP6 EPB41L4B ZBTB12 SH3GLB2 TMPRSS9 CCDC71 TSR2 NFKB2 ABCB8 NOTO EMP1 DAZAP1 ST6GAL1 FHOD1 HEY1 RPS15 IQSEC3 CDK17 LMBR1L CORO1A DMTN ZP3 TMEM130 SPINT2 RPL35 REPIN1 SPTBN2 AKR1B1 SCARB2 DUSP6 BASP1 CTF1 RAB13 SELENOI PRKAR2A HOXC4 STRADA TCF7L2 RNF19A PCDHGB7 HOXC5 ZMYND19 LIF LONP2 PAFAH1B3 IGF2 GPC3 CCK USP22 PIWIL2 ZFP36L1 FGD4 PTCH1 RFC3 NGEF ARID3B TRIM29 KIF26A SPAG7 MCAM PSMA7 MAGOHB PIWIL4 CALN1 PHGDH ATG101 TWIST1 TMBIM6 PHLDB3 EGR3 EVA1B GPAT2 DLL3 KANK2 CCDC40 BMP7 LGMN HSPA1A NDRG4 ARHGAP18 PKIG CDK4 CTNND2 PCYOX1L EFNB1 PTCH2 CCDC28A RPSA ENPP3 CHN1 FOXI3 WRAP73 ST6GALNAC3 IER5L COX8A MAPK11 SCG3 TCL1A VHL CHCHD6 DYRK1B CSF2RA KAZN SFMBT1 CXCR4 ORAI1 TIMM13 PCED1B SLC1A5 FOXP1 PRKRA NDUFS5 PSMB10 GALNT2 PIP4P2 HESX1 AFAP1L1 TRAPPC9 XPOT UTF1 DHH BCL2L1 NFKBIL1 MAP3K3 FAM43A WSCD2 CPA2 TUBB2B ARL8A BEX3 DDR1 UBA52 SF3B5 RNF44 VPS54 LSM4 LRCH1 HMG20A BCKDHA DPM2 GNG2 FOSB COL18A1 DNAJC5 KIF19 PADI4 RPL18A MRC2 SFRP2 FMNL1 PCDHGA8 CMKLR1 RFFL TAGLN2 HMGXB4 PYGM DVL2 MEIS1 ENTPD7 PRNP NUPR2 GNAZ SIPA1L2 STAT5B COQ8A LGALS8 PAQR6 GET3 PINK1 TOMM40 ZMYND8 LDHA PATZ1 OVOL2 PAK2 PTPN13 NTSR1 CASP3 FBXL19 NANS SFRP1 MGAT1 NSG1 SPOCK2 CPN1 RBM43 APOC1 POU3F1 GHITM CYP2S1 REEP2 SALL2 SELENOM PENK NHERF1 ODC1 AEBP1 TMTC4 AIG1 MICAL1 RPL41 THAP3 SLC25A28 SMOX IRF1 B3GALNT1 HS3ST1 ENTPD4 ATP1B1 TIFA CREB3L1 GART CRIP1 NENF TNIK INA ESRP1 FCRLA QPRT PHF21B ARG2 OLFM1 RBMS2 GPC4 ACY3 CNTNAP1 MROH7 DLST DNM3 GARIN5B AIP VIPR1 BCOR SLC22A25 ANKS1A RBM38 JAK1 CCDC61 RPL15 EFEMP2 ATP1B2 TBX4 PCDHGA11 ELK1 ABCA7 TLR6 POLDIP2 PANX2 KCNA1 PNPLA1 XPNPEP3 FKBP1A NCKAP1 TTC5 EVC2 TENT4A FRZB GRN DUSP1 ASS1 ELK3 ATP5MC3 TMEM98 TMEM63A STARD8 HS6ST1 PARP9 RAVER2 TMC7 TFAP4 CTDSP1 KANK1 NPEPL1 RPL34 FSTL1 REPS1 MYO1F ZFAND3 FGD2 MRPL17 PIP4K2B DLG4 IRF2 REST RASSF8 MAGEC2 PFDN1 PPP1R15A SLC6A9 GNAI2 NUDT3 NANOS3 RBX1 HPSE MSN MBD3 EFNA2 TIMP1 PRR19 MAFF CCIN TUBG2 MYO16 MVB12B HSPA1B ARHGEF15 SMIM14 SSBP4 NYAP1 NUP62 MAN2A2 NCAM1 RCAN1 ARHGEF25 THBS3 XPNPEP2 ZBTB16 PROSER1 POLG2 UBE2L6 IL33 PROCR ARL4D ALKBH2 TNRC18 IRF2BPL P2RX7 NOS1 PAIP2 PLVAP LIPA CDC42EP4 LBP MGST3 GTSF1 TCF7L1 NFKBIA MRC1 FXR2 FANCB BMP4 IFNAR1 TFAP2C SPAG8 LHX1 FMOD SORCS2 CMTM7 PGAP4 NANOS2 LSM2 NT5DC2 PSAT1 PHYHIPL RIMBP2 SLC30A3 EDF1 LPCAT1 TRIM27 RET ACO1 TDRD5 ETS2 NCAN HES6 STS PXDN RAB15 ZDHHC14 TDRP RPRML SLC29A1 VASN MEOX1 CACNB3 ARL3 COX7A2L RRP9 GEMIN8 SIVA1 FBXW4 GRAMD1A LAMC2 NRTN RPL19 MMP14 CSNK2A1 TOR4A PLAAT5 AHI1 LTBP4 TNFSF12 CBR3 RETREG2 PHLDB1 CTXN1 LRWD1 TLNRD1 ABCD2 KCNK13 PUF60 CRYGA NPPC SERPINI1 DTX2 EEF1AKMT1 TRAP1 KLK10 PLCD4 NCMAP STK40 RAX PNPLA7 ACP1 ALG13 RABAC1 TUBB2A MXI1 EMB RASGRP4 TGFB1 TMEM132E CARM1 DACT2 LRP5 ATP6V1F GLB1L3 PCBP3 TBXT CKS2 RPL10A PCDHGA12 FAM131B GSS PELI1 WNK4 DCAKD TFCP2 ID1 DYNLL1 ELMO1 MAP1S FARP1 VIPAS39 SPCS1 ARID3A F3 ITGA8 THY1 SMIM3 TRIM6 FOXA2 EGR1 CCDC125 PDGFRA CKB APEX1 CARS2 RBPMS PSD CCDC60 CDIP1 RANBP1 VANGL1 SFXN5 PTPRK PCP4 YPEL2 COL13A1 BIN1 USF1 ASMTL TWF2 RPS29 ADTRP ARHGEF9 RBM10 GSR LMNA LMAN1 COL4A1 C1QL1 SUMO3 TGIF1 RHOBTB1 VASP DAB1 CD9 RAB11B SCHIP1 WIPF1 HAAO DENND2D CHEK2 HSPE1 NDUFAF3 FCHO1 DCUN1D1 BICDL1 TJP1 ASB9 ETV3L RIGI EGFL8 DKK3 KLHL36 PTGFRN RTN1 FTH1 ERF JAG1 FBXO25 RPA1 ZBED5 PCDHGA2 LIMK1 GPR137B RPS19BP1 TEC TMEM160 TNIP1 SHC3 TRIM5 SS18L1 DALRD3 PDZD7 PHLDA1 PHC1 ABHD6 CAVIN1 UCP2 ARHGDIA ELOF1 RAB2B B4GALT5 COL6A2 GET1 MEF2B ICA1 SEMA3F ADCY7 SDCBP GPATCH2 ISG15 IL11 CABLES1 B4GALT1 HM13 STAT3 KIRREL1 RBFOX3 ATOH8 MYPOP MN1 CYB5A ZFP36 DPEP2 HSPB1 HIRIP3 SPINT1 MOV10 RHEBL1 CARMIL1 EGR4 GSTT4 GUSB NR4A2 RPL14 MMP3 LHX2 CX3CL1 RPL23A TXLNB FKBP2 LCN2 CLDN3 LDB1 SDC4 MPZL1 DYNC2LI1 KLF7 PVR PCDHGA3 ALAD NAA50 SMPD2 EXOSC5 OPTN LAMA1 PELI2 GRIPAP1 IFITM2 GADD45GIP1 HMOX1 POFUT3 IGFBPL1 SSBP3 NPHS2 CD302 RAPGEF2 CPLX2 SULF2 IL3RA PPP2R2C EHD2 PSME2 CLMP FAM178B CLIP2 NID2 TPRG1L CDH1 OSGIN1 ADCY6 TLR3
Column: mmc4.xlsx-Rat_Markers-RAT_USG_TOTAL_B_J
Caption: Table S3. Rat, Mouse, Human Spermatogonial Conserved Enriched, Related to Figure 4 and Table 1

Genes (731): OVOL2 HAAO GFRA1 TLR3 GRN ATP1B1 MEF2B TRIB1 S1PR2 APOBEC3B SDC4 E2F1 NOS3 MMP9 ADCY1 MAGEC2 TBX4 B4GALT4 SFXN5 SUMO3 TLNRD1 SGK1 SERPING1 CASTOR1 AIG1 IFITM2 TAPBP ANXA5 CDH1 GALNT7 RHOG FHOD3 TREML1 SOX12 CHCHD6 TRIM46 GARIN5B TMEM98 ID4 CLCC1 ECM1 CPN1 NDUFA7 FBLIM1 ZMYND8 RASGRF1 ADM MICAL1 ZFP36 PELI1 INPP5E YPEL4 PXDN LY6H FSD1 FBXL19 CRYGA OTX1 ABCA7 PCP4 KPTN RBM10 NNAT SERPINI1 PERP THBS4 FTH1 NUPR2 DPYSL5 ZNRD2 LBP BLVRA ADGRF5 EMP3 NMI GTSF1 ITGA8 NAAA HMGB2 KRT27 CDC42EP4 ARL8A PYGL MMP3 SNAP91 DLL3 PSD ALAD SFRP1 GPX2 CCK NSG2 SLC43A2 NPEPL1 AFAP1L1 SPCS1 TAGLN2 COL4A1 PHLDA1 NACC2 FSCN3 APOE SCG3 CHAC1 GPC3 LHX1 RGS5 AP3M2 IRF2 G6PC3 MIDN RBMS2 EPAS1 RABAC1 IRS2 TUBG2 TMEM130 TBC1D8 LZTS2 GAP43 TEC NDUFS5 DYRK1B KLK10 PLEKHH3 DUSP4 NDUFB11 PFN1 HOXD3 TCL1A NUDT9 PTCH2 PTPN13 FBXO36 STAT5B CCDC60 GSN LAMC2 ETV3L NGEF F3 SMOX KLF2 CLIP4 NAB2 RBM43 NR1D1 ATP6V1F SELENOM EHD2 CRIP1 CTSH CSF3R SLC38A4 SERPINB2 LIX1L EFNA2 NENF REPIN1 B3GALNT1 PHYHIPL HIP1 PADI3 DMRTC2 LINGO3 ANPEP COX7B UPP1 CDH3 CLMP TRAF4 FANCB SORCS2 GNAI2 IL33 MGST3 LXN SLC66A2 STK26 KCNA1 PHC1 CITED2 ACTG2 KLHL36 HS3ST1 LIF IRX1 CCIN NKX3-1 MAP3K3 ACY3 TUBA1B SFRP2 FOXA3 NANOS2 GLB1L3 RNF126 MFSD6 TFE3 REEP1 PALD1 BATF3 PLXDC1 TGFBR2 DUSP1 YPEL2 RASL11A BCOR DPM2 NCMAP MKRN1 HS3ST3B1 S100A11 CRKL ADGRG1 ARHGAP31 AGAP2 RAVER2 SPRY4 RBM38 NTSR1 LGALS8 DENND2D CMTM7 PHLDB1 PPP1R15A HSPE1 SMIM22 FAM3C ENHO LHX8 HES6 TOX2 PROSER1 CCDC125 ESRP1 GSR MCM7 WSCD2 DGKA MGAT4A USF1 GOT2 ADO DHH LYRM9 FLNC DKC1 NYAP1 SDF2 SLC1A5 HBP1 SLC6A9 HS6ST1 NCAN PSMB10 UBASH3B EMP1 SNRPC B2M IER5L JAG1 DCAKD FCRLA OSGIN1 PDZD7 FBXO41 DKK3 GREM1 STK40 FZD2 PGLS IGF2BP2 UBE2L6 PRKCQ CREB3L1 ZSWIM4 TMEM164 LGALS3BP B4GALT1 TUBB2B H4C14 MOV10 TKT H2AC15 KCNH3 SDCBP BMAL1 MACROH2A2 HSPA1A BHLHE23 ELK3 P2RX7 KDR GNAZ PPEF2 LEPROTL1 DLX1 SDF2L1 COPRS KIF19 LTBP4 RANBP1 TCF7L1 ATP5IF1 TOR4A ZBTB7C HPSE LMBR1L SLC38A1 PRR19 EGR4 TWIST1 BCL6B ARHGEF9 PDGFB MCAM PAQR6 PIANP FHOD1 RET ADGRE5 PLXND1 MFGE8 TMEM150A TFAP4 NPHS2 ZP3 KLHL5 KCNC2 SP9 CTDSP1 CLASRP PHF19 ZNF219 ATP1B2 KLK13 MMP17 BDKRB2 GPX1 DLX3 ACP1 PACSIN1 FLNA CBR3 SIPA1L2 LASP1 ENTPD7 RASGRP4 COX8A LGALS3 ZYX VPS54 CASQ1 THY1 UNC13D SS18L1 UPK1B ZBTB16 KLK8 CDKN2A NCKAP1 NEBL ADAM19 BCL7B CLIP2 ETV5 CST3 PSMA7 ID1 DPEP2 SLC75A1 RAB3A SLC22A25 RADIL SKAP1 ALPL ASB13 IER3 WWTR1 PTCH1 IRF2BPL ERF CYB5A PRDX6 PHGDH PIWIL2 GPNMB HEY1 TMEM132E CAMSAP3 CTF1 MEST UBA52 ERG PCBP4 DUSP6 ACTN2 LHFPL2 FOXK1 NANOS3 LAMA1 LCN2 NT5DC2 DYRK3 TIMM13 KIF26A TRIM6 QPRT CLDN3 TRIM29 CENPM TMEM54 RBFOX3 RNF44 PTPRK DPYSL2 ARHGAP8 EIF2AK3 RCAN1 TUBB2A EMC10 JPH3 ARHGEF1 VASP PDCD1LG2 TWF2 FAM43A FOXA2 CALML3 GABARAPL1 CCND3 TMC8 PENK COL13A1 ACTB SLC25A28 TXLNB AKR7A3 HSPB1 DLG4 RASGRP2 ATOH8 PNPLA1 TMEM160 CAVIN1 BEX3 ENG CALN1 TIMP1 CTBP2 CDCA7L GPC4 RIGI PTMS ENKD1 SP110 H2AZ2 COLQ AQP9 CX3CL1 WAS RNF125 PLVAP ELMO1 PPP2R2C GRAMD1A B4GALT5 WNK4 STARD13 PKIG STIMATE HSPA1B CTXN1 TEKT1 NAA50 REST VGLL4 KCNH2 BICDL1 SPOCK2 TMEM158 CKS2 RTN1 CLDN17 TAT LDHA TAL1 MSN ADTRP NPC1L1 SLC30A3 HPCA IFI44 DALRD3 DGKZ ACTRT3 CPA2 PAIP2 ETS2 IQSEC3 DCUN1D1 TNFSF12 MYL9 TGIF1 ASMTL CHGA FSCN1 FRZB KANK3 RCN3 TMBIM6 CSF2RA GPSM3 CBX7 PNPLA7 KIRREL1 UQCRQ CNNM1 LEF1 FSTL1 BICDL2 OAF LHX2 HOXC4 SMCO4 PRMT2 TNFRSF25 XPNPEP2 KCNG2 CABLES1 POU5F1 CXCR4 IL3RA BMP4 CELA1 GSTT4 UBXN1 MIF ARID3B ISG15 CD9 FOXI3 HESX1 CLDN11 BNC2 BHLHE40 OPTN IGSF8 NFKBIA PCED1B TNFRSF9 SEPTIN6 SPN LYPD1 IRX2 MYL12B HMG20A ZBTB45 PARP9 TMTC4 ADRA2A SSBP4 CDK17 IL17RD TLR6 PAFAH1B3 RBPJL COX5B EVA1B POFUT3 EMB TBXT GNGT2 PHF21B TPRG1L KIRREL3 ARG2 EDF1 TUBB SOX8 RACK1 DYNC2LI1 ORAI1 STARD8 NPPC TIFA PAK2 VHL LIPG MAML3 SERF2 DCTN6 GRIPAP1 SERPINH1 JUNB C1R FZD10 NOTO MAP1S MATN4 HOPX PLAAT5 NRTN TIAM1 ID3 NHERF1 ABHD4 EGR3 PCCB STBD1 OGDHL BIN2 SMIM14 RCSD1 PINK1 PDZRN3 RHOJ GBP2 WDR13 TGIF2 RAB25 TP53 DMTN GET1 ARHGAP18 PFKP LIMD2 MEOX1 EXOSC5 JPH2 LAT HOXC8 SIX4 CPLX2 ELL3 LMAN1 MYO16 BAG2 EFNB1 NDRG2 NID2 FJX1 MAPK11 NSG1 IFITM1 MAP3K8 PIP4K2A RBPMS CCDC28A ENPP3 SOX9 GNG2 GPRC5C ITPR1 AK6 SHISA5 F2RL1 MYPOP EFEMP2 ASB9 ADCY6 TNIK IGSF21 SF3B5 ARHGEF15 PRKAR2A PLCD4 DAG1 UCP2 RNF7 GNG8 RAPGEF3 GGT7 PECAM1 SH2D3C PCSK9 DCDC2 EGR1 C1QL1 ARHGAP45 PDE4B RAX CCDC120 ZCCHC12 GPR137B TGFB1 HOXC5 DBN1 FAM163A TFAP2C TRIL CORO1A ISYNA1 COL6A2 MYCN PCP4L1 DTX2 TMPRSS9 KCNK13 NFKBIL1 CELA2A APOD ENC1 UTF1 CMKLR1 TPM3 GFRA2 ADCY7 ILKAP PYGM CLDN4 LRRC8D PROCR FGFR3 FBP1 PGAP4 DBNDD2 GIP VASN CASP3 CNTNAP1 WIPF1 GSTP1 TAFA5 NR4A2 ZFP36L2 APOC1 CRABP1 LPCAT4 FARP1
Column: mmc3.xlsx-Rat_USg-FEATURE_NAME_1
Caption: Table S2. Rat, Mouse, Human Spermatogonial Gene Ontology Analyses, Related to Figures 1G, 4E, 4F, and 5C

Genes (377): CPAMD8 RNASE4 EMCN RO60 IL21R SHC4 GPX6 PPP4R4 NCR1 MST1R LRTM2 CFI THBS1 CSTA MMD2 BNIP3 SLC29A4 LAMP3 AP1M2 CSDC2 CHPT1 GNA14 KIT PAPSS2 EIF2AK2 SLC35C1 PTGFR ITGBL1 CLVS1 RNF148 AGPAT3 C1S HPS4 GK ATOSB CCR9 CSN3 ORM1 HTR2A BRINP2 F13B CRISP1 CCDC33 POTEG CLEC4M NAP1L3 NEDD9 RARB ZBBX TGFBR1 HTRA1 ADCK2 PDIK1L RBP7 DOC2A ASIC4 PCDH20 SLC5A11 FCGR2B MEIS3 EBF4 MCTP2 PPARA WNT9B STXBP6 GZMM ZFP2 ENTPD5 DUOX2 MEFV SLC26A9 DNAAF4 TMPRSS7 OLR1 AGXT KCTD16 HAMP AGO3 PRR16 CASQ2 NRIP1 ABCB9 MNDA MS4A10 TC2N RASSF5 KCNJ6 TLR7 KIRREL2 DMBT1 STRA6 SLC8A3 RAG1 MPPED2 SLC25A44 AIFM2 MPP3 GULP1 CLEC12A ATP1A4 CADPS PARVG CYP26B1 MYCBPAP NR5A1 SLAMF7 CDH6 BAAT TLR8 XCR1 RNPEPL1 PLCH1 SCN9A COL8A1 ITGAM NRCAM GRM7 DMD CNKSR2 FMO2 PCSK1 SLC60A1 CFAP210 LAIR1 IRAG1 CCZ1B ADAMTS4 AMBP TAC3 LPL C4BPA NT5E CATSPER2 RUNX3 GIPC2 MOB1B MRAP CYTIP CCL3 TSGA10IP DRC9 OLFM2 KLRK1 SORBS2 ATP13A5 GLYATL3 MSTN NGFR MSGN1 RD3L IFI30 SLC17A3 TAS2R13 EVI2B JAK3 SGCB ZFPM2 TCF21 CDC14A RMDN1 NREP UNC5D NR2F1 ZIC4 CD3G F2RL2 THEM5 TMEM25 KCNMB1 ATP2A3 SEPHS2 REM2 CHST1 TLL1 KLF15 PLSCR1 DDAH2 CYP26A1 H1-3 CDK14 ITGA1 LRAT TMEM45B MOBP HYKK P2RY14 NR0B1 MAP2 CNTN4 PGM2 UBXN2A GPR87 PDPN POLQ SLC16A3 NECAB1 ERO1A BCL3 IGSF6 FRK IGFBP2 LETMD1 DCAF10 VAMP2 SERPINB12 RSPO1 XIRP2 UCP3 IL9R AHRR FOXN4 ENTPD8 CD247 ME3 MACROD1 HPX CXCL2 OLFML1 PRDM9 ERBB3 TMEM196 ADD2 BIK CHRNA1 NAGS EMC7 DCLRE1C KCNK10 TBX3 KCNE4 LRRC73 PMP2 PPBP TREM2 GBP5 F10 TAF9B CCN2 MLC1 TMPRSS11B CHRDL2 RAG2 TENT5A ATP12A CCDC27 HS6ST2 ABCC12 ASGR2 LRGUK NPHS1 IL1A KRT84 ADRA2B TMEM126A NUDT12 CDH17 PDE1A MRGPRX1 MERTK GP1BA ELOVL2 PCDH9 TG MAL2 ASB12 SPAG11B THRB DNAAF11 SAA4 TNFAIP6 XKRX LRP3 PCDH11X FBXO24 SLC39A2 BBOF1 FA2H LONRF3 KCND2 CMTM5 GABRA6 F13A1 SLC27A6 TPSB2 TEKTL1 VPS13A LYZL1 CMTM1 APOOL MEGF9 TBPL2 STAMBPL1 MST1 CXCR1 GBA3 LRRN4CL FAM161A WDR91 ZDHHC7 PLCE1 SELL MAP6 PCYT1B GHRH TMEM100 RASEF PLPPR4 SLC44A3 TRPM2 RFLNB SATL1 CORO6 SERPINA6 G0S2 NCOA1 CPNE7 REC8 TRIM69 KRT34 IRF4 EFHD1 CDH9 RTP1 DYNLT3 GDF9 PCDHB10 ARPP21 SLAMF8 NR4A3 TRIM43 ATG4D CER1 SLC2A8 CACNB4 FMO4 PTPRQ SLC25A34 CSN2 HAS1 FBXO4 P2RX5 PZP PKHD1L1 DHRS4 OBP2A AP1S3 ANKRD34B CGREF1 EPS8L1 ROM1 PRPS1L1 MSLN CPEB4 SLC35A3 SCUBE1 CACNA1F NUDT15 FSCB PROZ EPHA5 CCR5 TAS1R3 IQUB CFB MID1 DBT SNTB1 DPYD NEUROG1 INHBA KLKB1 TFCP2L1 ACSM5 NXPE3 SPINK8 BAZ1A ZFHX4
Column: mmc3.xlsx-Rat_DSg-FEATURE_NAME_1
Caption: Table S2. Rat, Mouse, Human Spermatogonial Gene Ontology Analyses, Related to Figures 1G, 4E, 4F, and 5C

Paper: PMC7797946 (part 4 of 5)
